Paper: PMC13583117
Gene lists read by software from the paper's tables and supplementary files (Rummagene). Names were converted to human gene symbols, whatever the organism studied; row order is not kept.

Column: ADVS-9999-e77594-s001.docx-2-Antibodies; ADVS-13-e77594-s001.docx-2-Antibodies
Genes (15): ACAN ADAMTS16 ADAMTS5 IL6 MMP13 MMP3 MT-CO2 NLRP3 OGA OGT S100A8 S100A9 SOX9 TCEAL1 TGFBI
